Paper: PMC9941120
Source: Rummagene, which extracts columns of genes from supplementary tables. Genes are given as human symbols even where the study used another organism, and not in the table's order.

Column: 41598_2023_30010_MOESM1_ESM.docx-1-Rat; 41598_2023_30010_MOESM1_ESM.docx-3-Rat_Param; 41598_2023_30010_MOESM1_ESM.docx-4-Rat; 41598_2023_30010_MOESM1_ESM.docx-5-Rat_Param
Caption: analysis39 to verify that the identified habitats are spatially contiguous (see Supplemental Materials, Fig. **S4**)  Supplementary Information
Genes (9): C2, C3, C4A, C5, C6, C7, CD1A, CD1C, CD1D
